Paper: PMC6153991
Source: Rummagene, which extracts columns of genes from supplementary tables. Genes are given as human symbols even where the study used another organism, and not in the table's order.

Column: 10266_2018_Article_342.nxml--Abbreviation
Caption: used in the RT-qPCR were purchased from Bio-rad Laboratories and are listed in Table **2**  Biorad SYBR® green primers used for the RT-qPCRRUNX2OSXBMP2ALPOCNCX43OPGRANKLMCP-1CSF-1GUSBHPRT1
Genes (10): TNFSF11, BGLAP, TNFRSF11B, CSF1, HPRT1, CCL2, RUNX2, BMP2, GUSB, GJA1
